Source: Rummagene, which extracts columns of genes from supplementary tables. Genes are given as human symbols even where the study used another organism, and not in the table's order.

Genes (10): SLC26A1, CCNA2, SLC16A3, EDN1, GCNT3, RGS16, PLK3, FGF19, CXCL12, FOS
Column: pone.0078774.s003.docx-0-Gene
Caption: and the results were compared with the gene expression data obtained using microarray analysis (**Table S3**)  Comparison between microarray and qPCR analysis of the gene expression of Caco-2 cells untreated or treated with L. fermentum AGR1485 and L. fermentum AGR1487 for 8 hours. (DOCX)  Click here for additional data file

Paper: PMC3828418
